Paper: PMC4519845
Source: Rummagene, which extracts columns of genes from supplementary tables. Genes are given as human symbols even where the study used another organism, and not in the table's order.

Column: ijms-16-14338.pdf-0-Unnamed_2
Genes (9): ADIPOQ CDH13 CDKN2B CXCL12 CXCR4 NOS1 PON1 SIRT3 SIRT6
